Gene lists read by software from the paper's tables and supplementary files (Rummagene). Names were converted to human gene symbols, whatever the organism studied; row order is not kept.

Genes (33): KDM2A, TRIM21, CREBBP, KDM1B, TRIM8, PRICKLE3, HDAC1, RNF113A, SYVN1, PRMT5, METTL14, RNF114, HDAC2, NSUN2, KAT2A, EP300, METTL3, TRAIP, FTO, KDM1A, PUS1, ALKBH5, TET2, BARD1, DNMT1, TRDMT1, TET1, NSUN3, MDM2, PRMT1, STUB1, RNF40, SIRT1
Column: 41418_2024_1406_MOESM2_ESM.docx-2-Name

Genes (8): SLC28A3, TRIM21, GAPDH, SLC28A2, METTL3, PGLS, G6PD, SLC28A1
Column: 41418_2024_1406_MOESM2_ESM.docx-3-Name

Paper: PMC11894169
